Paper: PMC3634709
Source: Rummagene, which extracts columns of genes from supplementary tables. Genes are given as human symbols even where the study used another organism, and not in the table's order.

Column: tog-2-2007-001.pdf-2-Locus; tog-2-2007-001.nxml--Locus
Caption: total of 102 matches for the selected proliferation-associated module were detected in 30 genes (**Table 2**)  Identified genes that contain the EGRF/ETSF promoter module in their promoter regionsGMLTMEM1PWP2WRNMCM5MCM7NPR2HMG-CoA synthaseAIRENDNCOL4A3TLX2ACVR2BTNFRSF1 1BKCNH2KlothoNID2ITGB4hFUCT-7APLP2SLC9A3R2LIMK2bTERTHNRPDLSPRLIPT1PDE9APHC1DHHTSPAN3
Genes (14): CAPN1, CDC20, CDKN2A, CENPF, FTH1, HDGF, LRP5, MCM2, MCM7, MST1R, PLK1, PPM1G, RRM2, UBA1

Column: tog-2-2007-001.nxml--Genea
Genes (25): ACVR2B, AIRE, APLP2, COL4A3, DHH, GML, HNRNPDL, ITGB4, KCNH2, LIPT1, MCM5, MCM7, NDN, NHERF2, NID2, NPR2, PDE9A, PHC1, PWP2, SPR, TERT, TLX2, TRAPPC10, TSPAN3, WRN
